Paper: PMC11479454
Gene lists read by software from the paper's tables and supplementary files (Rummagene). Names were converted to human gene symbols, whatever the organism studied; row order is not kept.

Column: medi-103-e40060-s001.xlsx-S1-Gene_Symbol
Genes (109): C1GALT1, SIGLEC16, HEXA, B3GNT4, SIGLEC9, NEU3, SIGLEC11, SLC35D2, B3GNT2, ST6GAL1, CLN6, SIGLEC7, ST3GAL6, SELE, GALNTL5, ABCA2, GALNT16, NANP, B4GALNT1, GALNT11, C1GALT1C1, GNE, SIGLEC6, SIGLEC14, B4GAT1, ADIPOQ, EPDR1, GCNT1, B3GNT3, ST6GAL2, ST6GALNAC3, SLC17A5, SLC17A2, CHST2, ST8SIA5, GM2A, CD33, SIGLEC10, ST8SIA1, GALNT2, SLC17A1, GALNT10, SIGLEC12, B4GALT5, SIGLEC5, ITGB8, SLC17A3, GCNT4, GLB1, GALNT3, SLC17A4, ST8SIA2, CTSA, GCNT3, B3GALT4, GALNT15, B3GNT7, GALNT18, GALNT12, CHST1, ST3GAL3, B3GNT6, SIGLEC8, NANS, MAG, ST6GALNAC4, GALNT1, GALNT5, HEXB, ST6GALNAC2, NEU2, GALNT13, ST8SIA6, ST3GAL1, GALNT6, GALNTL6, FCN1, ST8SIA3, ST6GALNAC6, CD22, GALNT8, NEU4, GALNT17, B4GALT4, CMAS, GALNT7, GALNT4, GNS, PSAP, ST8SIA4, CLIP3, ST3GAL2, RTN4R, ST3GAL5, CHST6, GALNT9, NPL, B4GALT6, GALNT14, ST6GALNAC1, AGRN, SIGLECL1, NEU1, C20orf173, ST6GALNAC5, CHST5, ST3GAL4, SLC35A1, SELP
